Paper: PMC7224309
Gene lists read by software from the paper's tables and supplementary files (Rummagene). Names were converted to human gene symbols, whatever the organism studied; row order is not kept.

Column: MSB-16-e9156-s004.xls-LIVER-ID_genes-Gene_Symbol
Caption: loss of molecular identity is not restricted to the liver (Appendix Fig S26 and **Table EV4**)  Table EV3  Click here for additional data file
Genes (22): ABCD3, ACSL1, ADH1A, ALDH1A1, ANGPTL4, APOC3, ARHGEF26, CD302, CDO1, CNN3, EGFR, FADS2, FMO5, FOXA2, GSTA3, LPIN1, LPIN2, NFE2L2, NR1H4, NR1I2, ONECUT1, THRSP

Column: MSB-16-e9156-s007.xls-List_of_functional_genomic_data-Transcriptomic_data_used_in_this_study
Caption: H3K27ac signal intensities (denoted H3K27ac UP or H3K27ac DOWN), respectively (Appendix Fig S4A and **Dataset EV1**)  Table EV6  Click here for additional data file
Genes (48): BMAL1, BRD4, CBX5, CEBPA, CEBPB, CLOCK, CREB1, CREBBP, CRY1, CRY2, CTCF, EP300, ESRRA, FOXA1, FOXA2, GABPA, GATA4, HDAC3, HNF1A, HNF4A, MTOR, NCOR1, NCOR2, NFIL3, NPAS2, NR1D1, NR1D2, NR1H3, NR1H4, NR3C1, NR5A2, ONECUT1, PER1, PER2, PKNOX1, POLR2B, PPARA, RAD21, RARA, RARB, REST, RORA, RXRA, SREBF1, SREBF2, STAG1, STAG2, USF1

Column: MSB-16-e9156-s007.xls-List_of_functional_genomic_data-Unnamed_1
Caption: H3K27ac signal intensities (denoted H3K27ac UP or H3K27ac DOWN), respectively (Appendix Fig S4A and **Dataset EV1**)  Table EV6  Click here for additional data file
Genes (32): BMAL1, BRD4, CEBPA, CEBPB, CLOCK, CREB1, CRY1, CRY2, CTCF, FOXA1, FOXA2, GABPA, GATA4, HDAC3, HNF1A, HNF4A, MTOR, NPAS2, NR1D2, NR1H4, PER1, PER2, POLR2B, PPARA, RAD21, RARA, RARB, RORA, RXRA, STAG1, STAG2, USF1
